Source: Rummagene, which extracts columns of genes from supplementary tables. Genes are given as human symbols even where the study used another organism, and not in the table's order.

Genes (378): ABCA7, ABHD6, ACAA2, ACADM, ACAP1, ACAT1, ACO2, ACSL1, ADA, ADAM11, ADAM8, ADAMTS10, ADAMTS14, ADCK5, ADH5, ADM5, AGAP4, AGAP6, ALDH6A1, ALKBH6, ANKLE1, ANKRD13B, ANKRD13D, ANKRD23, ANKZF1, ANO8, AP1G2, AP4B1, APLP1, ARHGAP22, ARHGAP24, ARHGAP33, ARHGAP4, ARHGEF1, ARHGEF19, ARHGEF39, ARMC12, ARMH1, ASAH1, ATP5PB, ATXN7L2, AURKB, B4GALNT4, BASP1, BEST4, BICRA, BKGD, BRD9, BRME1, BRSK1, BTD, C1QTNF6, C1orf210, C1orf35, C21orf58, CACNB1, CACNB3, CALML6, CARMIL2, CAT, CCDC14, CCDC154, CCDC163, CCDC194, CCDC57, CCDC74A, CCDC88B, CCNF, CCNL2, CDC7, CDCA3, CDK3, CDK5RAP3, CDS1, CEACAM19, CELSR3, CENPT, CEP131, CEP164, CFAP45, CFAP73, CHEK2, CHFR, CHTF18, CLASRP, CLCN5, CLEC2D, CLK2, CNIH2, CNTNAP1, COL7A1, COLGALT1, CPAP, CPNE1, CPNE7, CPPED1, CPSF1, CPT2, CRYGS, DAZAP1, DBF4B, DCAF15, DCST2, DDX11, DDX39A, DENND4B, DGKA, DLD, DLG4, DNMT3B, DOK3, DONSON, DTX2, DUSP3, ECI2, EFNA3, EFNA4, EHHADH, EIF4EBP2, EME1, ENGASE, ENO2, ENTREP3, ERMN, ETFDH, FAHD1, FAM193B, FANCA, FBF1, FBXL5, FBXL6, FBXO43, FBXO8, FCHO1, FCHSD1, FDX1, FKBP10, FKBP11, FLT3LG, FNBP4, FSAF1, GABBR1, GCNA, GIPR, GNB1L, GNB3, GOLGA6L9, GOLGA8B, GOT1, GPR173, GRAMD1A, GRIN2D, GSDMB, GTPBP3, HADHB, HAUS5, HAUS8, HDAC10, HES7, HIBADH, HJURP, HROB, HSDL2, HSH2D, IFFO1, IGFLR1, IL23A, IMPA2, IMPDH1, INTS6L, IQGAP3, IRF3, IRF9, ISG20, ITGA6, ITGAE, ITGB1BP2, JAK3, KAT2A, KCND1, KCNIP2, KCNN4, KCTD17, KHDC1, KHDC4, KIF18B, KIF2C, KLHL17, KMT5C, KNTC1, KRI1, KRT15, LAT, LBHD1, LGALS1, LIG1, LMBR1L, LOXL1, LOXL3, LPAR2, LPCAT4, LRFN1, LTB4R, MAP3K12, MAP7, MAST1, MC1R, MEF2B, MICALL2, MIIP, MINAR1, MLLT11, MMUT, MNMIP1, MOV10, MPP3, MRC2, MSS51, MXD3, MYO6, NARF, NDUFS1, NFKBIZ, NLGN2, NPEPL1, NPIPA1, NTN5, NUF2, NUMBL, NUP85, NYAP1, OSBPL7, P2RX5, P2RY6, P3H1, PABPC1L, PAFAH1B3, PANK1, PARP6, PBX4, PCCA, PCNX2, PCYOX1L, PDLIM7, PHF19, PHF21A, PHKG1, PHYH, PIDD1, PIF1, PKMYT1, PLCXD1, PLEKHG4, PLK1, PLPP3, PLXNB3, POFUT2, POLD1, POLE, POLG2, PPARG, PPM1N, PRDM15, PRELID3A, PRKCG, PRR19, PRSS53, PSRC1, PTPRH, PTTG1, QPCTL, QTGAL, RAD9A, RAPGEFL1, RBM47, REC8, REEP4, RELT, REM2, RFC4, RFLNA, RHBDL2, RHEBL1, RIN1, RNF166, RNF215, ROBO3, ROM1, RUFY4, RUMY1, SAMD1, SCNM1, SEMA4B, SFI1, SHC1, SHFL, SIRT7, SLC17A9, SLC25A37, SLC25A4, SLC68A1, SLC9A5, SMG9, SNRPA, SNRPA1, SOWAHB, SPACA6, SPACDR, SPATA9, SPC24, SPDYA, SPEG, SPRED3, SSBP4, SSC5D, STAT2, STX10, STX16, STX1A, SYNGAP1, SYTL1, TACC3, TBX19, TCF3, TCIRG1, TEPSIN, TFAP2E, THBS3, TICRR, TLE6, TMBIM6, TMEM145, TMEM192, TMEM38B, TMEM44, TMEM79, TNFAIP2, TNFRSF18, TNFRSF25, TNK2, TNNT1, TONSL, TPRG1L, TRABD, TRAF5, TRAIP, TRIM46, TRMT1, TROAP, TSPYL1, TSPYL2, TTC13, TTC21A, TTLL3, TUBB3, U2AF1L4, UBE2C, UCN, UNC13D, UPF3B, USF1, USP21, VAMP1, VMP1, WDR62, WFDC3, WNT10B, XRCC3, YJU2B, ZBP1, ZGLP1, ZNF251, ZNF26, ZNF276, ZNF341, ZNF600, ZNF692, ZNF783
Column: Table_2.DOCX-0-gene2
Caption: first performed the co-expression analysis of TRIM46; 382 genes were chosen for further analysis (**Supplementary Table 2**)  Click here for additional data file

Paper: PMC8645697
